Gene lists read by software from the paper's tables and supplementary files (Rummagene). Names were converted to human gene symbols, whatever the organism studied; row order is not kept.

Genes (6): KDM6A, MTOR, ARAF, TP53, CDKN2A, TSC1
Column: 12935_2020_1128_MOESM5_ESM.xlsx-CNV_MPNST-Unnamed_4
Caption: Oncopanel, which consists of the examinations of 114 actionable genes (Additional files 3, 4, **5**)  Additional file 5: Table S5. Detection of CNV by NCC Oncopanel

Genes (8): BRCA2, PIK3CA, KDM6A, TSC1, ARAF, MTOR, NF1, TP53
Column: 12935_2020_Article_1128.nxml--Cell_lines
Caption: using NCC Oncopanel, which consists of the examinations of 114 actionable genes (Additional files **3**)  Mutations in the established cell lines by NCC OncopanelCOSMIC IDNCC-MPNST1-C1TP53TSC1BRCA2NCC-MPNST2-C1NCC-MPNST3-C1MTORPIK3CANF1NCC-MPNST3-X2-C1NCC-MPNST4-C1KDM6AARAFNCC-MPNST5-C1

Genes (22): ALK, AKT3, BRCA1, ACTN4, BRAF, CDKN2A, ABL1, ARAF, ARID1A, CHEK2, BARD1, ATM, AXL, CCND1, AKT1, AKT2, APC, BRCA2, AXIN1, ARID2, CDK4, BAP1
Column: 12935_2020_1128_MOESM1_ESM.xlsx-Sheet1-Additional_Table_S1_A_list_of_genes_examined_by_NCC_Oncopanel
Caption: Alterations, including mutations, amplifications, and homozygous deletions in the coding region of **1**  Additional file 1: Table S1. Genes examined by NCC Oncopanel

Genes (22): FGFR2, FLT3, FGFR3, FGFR1, GNAS, EP300, CRKL, FGFR4, ENO1, GNAQ, HRAS, DDR2, CREBBP, CTNNB1, ERBB4, EZH2, FBXW7, GNA11, EGFR, CUL3, IDH1, ERBB3
Column: 12935_2020_1128_MOESM1_ESM.xlsx-Sheet1-Unnamed_1
Caption: Alterations, including mutations, amplifications, and homozygous deletions in the coding region of **1**  Additional file 1: Table S1. Genes examined by NCC Oncopanel

Genes (21): IGF1R, MAP2K4, KRAS, MDM4, KEAP1, MSH2, MYC, IDH2, IGF2, MDM2, MLH1, JAK2, JAK1, MAP3K4, MET, IL7R, MTOR, MYCN, MAP3K1, KIT, JAK3
Column: 12935_2020_1128_MOESM1_ESM.xlsx-Sheet1-Unnamed_2
Caption: Alterations, including mutations, amplifications, and homozygous deletions in the coding region of **1**  Additional file 1: Table S1. Genes examined by NCC Oncopanel

Genes (23): NF1, PDGFRB, PTCH1, PIK3CA, NOTCH2, POLD1, PDGFRA, RAC1, NOTCH3, PIK3R1, NTRK2, POLE, PALB2, NT5C2, NTRK1, NOTCH1, PTEN, NTRK3, PBRM1, NRAS, PRKCI, PIK3R2, NRG1
Column: 12935_2020_1128_MOESM1_ESM.xlsx-Sheet1-Unnamed_3
Caption: Alterations, including mutations, amplifications, and homozygous deletions in the coding region of **1**  Additional file 1: Table S1. Genes examined by NCC Oncopanel

Genes (15): RAC2, VHL, SMO, SMARCB1, SMAD4, STAT3, SETBP1, RHOA, TP53, SETD2, ROS1, RAD51C, TSC1, RB1, RET
Column: 12935_2020_1128_MOESM1_ESM.xlsx-Sheet1-Unnamed_4
Caption: Alterations, including mutations, amplifications, and homozygous deletions in the coding region of **1**  Additional file 1: Table S1. Genes examined by NCC Oncopanel

Genes (12): NTRK2, ERBB4, PDGFRA, BRAF, NRG1, FGFR3, RET, ROS1, AKT2, ALK, FGFR2, NTRK1
Column: 12935_2020_1128_MOESM1_ESM.xlsx-Sheet1-Unnamed_5
Caption: Alterations, including mutations, amplifications, and homozygous deletions in the coding region of **1**  Additional file 1: Table S1. Genes examined by NCC Oncopanel

Genes (18): SDC4, PIK3CA, FLT3, GNAS, TSC1, MSH2, MAP2K2, BRCA2, TP53, PALB2, FGFR3, PDGFRB, PTCH1, MET, AXIN1, SMARCA4, NF1, TACC3
Column: 12935_2020_1128_MOESM3_ESM.xlsx-summary_MPNST-Unnamed_50
Caption: using NCC Oncopanel, which consists of the examinations of 114 actionable genes (Additional files **3**)  Additional file 3: Table S3. Summary of detections by NCC Oncopanel

Genes (17): FGFR3, TACC3, MET, PALB2, SMARCA4, MSH2, TSC1, NF1, FLT3, PDGFRB, MAP2K2, PIK3CA, SDC4, BRCA2, AXIN1, PTCH1, TP53
Column: 12935_2020_1128_MOESM3_ESM.xlsx-summary_MPNST-Unnamed_54
Caption: using NCC Oncopanel, which consists of the examinations of 114 actionable genes (Additional files **3**)  Additional file 3: Table S3. Summary of detections by NCC Oncopanel

Paper: PMC7031935
